Paper: PMC12166291
Gene lists read by software from the paper's tables and supplementary files (Rummagene). Names were converted to human gene symbols, whatever the organism studied; row order is not kept.

Column: 439_2025_2727_MOESM1_ESM.xlsx-Dataset-1-gene_name
Genes (17): ARSA, ARSB, ARSD, ARSF, ARSG, ARSH, ARSI, ARSJ, ARSK, ARSL, GALNS, GNS, IDS, SGSH, STS, SULF1, SULF2

Column: 439_2025_2727_MOESM1_ESM.xlsx-Dataset-2-gene_name
Genes (31): ARSA, ARSB, ARSD, ARSF, ARSG, ARSH, ARSI, ARSJ, ARSK, ARSL, FUCA1, GAA, GALC, GALNS, GLA, GLB1, GNS, GUSB, HEXA, HEXB, HYAL1, IDS, IDUA, MAN2B1, MANBA, NAGLU, NEU1, SGSH, STS, SULF1, SULF2

Column: 439_2025_2727_MOESM1_ESM.xlsx-Dataset-3-gene_name
Genes (16): ARSB, ARSD, ARSF, ARSG, ARSH, ARSI, ARSJ, ARSK, ARSL, GALNS, GNS, IDS, SGSH, STS, SULF1, SULF2

Column: 439_2025_2727_MOESM2_ESM.xlsx-Carbohydrate_Hydrolases_Collect-gene_name
Genes (16): ARSA, ARSB, FUCA1, GAA, GALC, GLA, GLB1, GUSB, HEXA, HEXB, HYAL1, IDUA, MAN2B1, MANBA, NAGLU, NEU1

Column: 439_2025_2727_MOESM2_ESM.xlsx-Hydrolases_Collected_Variant_Tr-gene_name
Genes (32): ADA, ADA2, ADPRS, AGA, AMPD1, AMPD2, AMPD3, ARSA, ARSB, DPEP2, DPYS, FAAH, FUCA1, GAA, GALC, GLA, GLB1, GUSB, HEXA, HEXB, HYAL1, IDUA, MACROD2, MAN2B1, MANBA, NAGLU, NEU1, PSMB11, PSMB8, PSMB9, TATDN2, UCHL1

Column: 439_2025_2727_MOESM2_ESM.xlsx-Control_Collected_Varaints_Trai-gene_name
Genes (31): ADA, ADA2, ADPRS, AGA, AMPD1, AMPD2, AMPD3, ARSA, ARSB, DPEP2, DPYS, FAAH, FUCA1, GAA, GALC, GLA, GLB1, GUSB, HEXA, HEXB, HYAL1, IDUA, MACROD2, MAN2B1, MANBA, NEU1, PSMB11, PSMB8, PSMB9, TATDN2, UCHL1
